Paper: PMC9490002
Source: Rummagene, which extracts columns of genes from supplementary tables. Genes are given as human symbols even where the study used another organism, and not in the table's order.

Column: Data_Sheet_2.xlsx-Supplementary_Table_S1-Supplementary_Table_S1_Aberrantly_expressed_genes_in_the_patient
Caption: and 38 genes were identified with aberrant expression and splicing in the patient, respectively (**Supplementary Tables 1**)  Click here for additional data file
Genes (76): ACP6, ACTN1, ACTN4, AK1, AKTIP, AMPH, AP1M1, ARHGEF1, ARID4B, ARMH1, BCL2, BLVRB, CACNA1I, CBX4, CD7, CNN3, COMTD1, CPNE2, CREB3L2, DNMT3A, DOCK4, EFHD2, FAAP100, FBXO46, FHIT, FNDC3B, FOSL2, FXYD7, GABARAPL1, GAPDH, GOLGA8Q, GRK6, HIP1, HLA-B, HLA-G, IGFBP2, IL4R, JOSD2, KDM2A, KRT2, LAMB2, LCP2, LDOC1, MARCKSL1, MDFIC, MEF2A, MMP8, MSL3, MTDH, MYO15B, NFAT5, NUCB2, NUP160, PCNX2, PLEKHG2, PRDM1, PREX1, PTGER2, RAB11FIP5, RPS4Y1, RRAGD, RSBN1, RUNX1, S100P, SBK1, SH3TC1, SLC26A8, SSH3, SYTL3, TENM1, TRADD, TUBA1C, UBR2, VEGFA, WDFY3, ZNF608

Column: Data_Sheet_2.xlsx-Supplementary_Table_S2-Unnamed_5
Caption: and 38 genes were identified with aberrant expression and splicing in the patient, respectively (**Supplementary Tables 1**)  Click here for additional data file
Genes (27): ARHGEF1, ARPC3, BTN3A1, CCL3, CIZ1, CPSF1, CYP2D7, DGKZ, HBG2, HBQ1, HLA-F, HNRNPA1, HOOK2, KIR3DL1, KLRC2, MYL6B, NBEAL2, POM121, RACK1, RPP21, RPS3, RUNDC1, SNX29, TAP2, TFIP11, TKTL1, TRIM39-RPP21
